Paper: PMC11843133
Source: Rummagene, which extracts columns of genes from supplementary tables. Genes are given as human symbols even where the study used another organism, and not in the table's order.

Column: ijmsv22p0806.nxml-Table_2-Gene
Genes (8): G6PD, HMOX1, GPT2, KIF20A, HELLS, RRM2, GLS2, SLC7A11

Column: ijmsv22p0806.nxml-Table_3-Gene
Genes (6): CCR2, HMOX1, SPP1, DCN, IGF1, IRS1
